Gene lists read by software from the paper's tables and supplementary files (Rummagene). Names were converted to human gene symbols, whatever the organism studied; row order is not kept.

Genes (15): CCL2 CCL5 CXCL10 IL10 IL13 IL15 IL17A IL2 IL4 IL5 IL6 IL6R IL7 IL9 VEGFA
Column: fped-08-00579.nxml--Cytokine
Caption: extensive search for possible pathogens, but failed to identify any potential causative agents (Supplementary **Table 1**)  Cytokine and Chemokine levels in the CSF measured at key points in clinical course of this patientIFN-γIL-1bIL-6IL-8TNF-αIL-1RaIL-2IL-4IL-5IL-7IL-9IL-10IL-12IL-13IL-15IL-17EotaxinFGF basicG-CSFGM-CSFIP-10MCP-1MIP-1αPDGF-BBMIP-1βRANTESVEGF

Paper: PMC7530192
